Paper: PMC11313146 (part 2 of 2)
Gene lists read by software from the paper's tables and supplementary files (Rummagene). Names were converted to human gene symbols, whatever the organism studied; row order is not kept.

Column: 12864_2024_10685_MOESM12_ESM.xlsx-Sheet1-Unnamed_1
Genes (2032): EIF2B5, RPL28, AIMP2, NDUFC2, TSEN54, SCAF11, RAN, KITLG, ILDR1, KATNAL1, GABRG2, NOP10, SNRPE, NUBP2, TAFA2, SNAP25, ARHGAP18, MAP3K21, BAG1, RBM23, TAF6L, STK10, ADD1, CLDN6, POLR3F, TTC4, NHSL1, NDUFV1, TUBG2, RACK1, NELFE, PSEN1, CYBRD1, GDE1, THAP9, ELL, RPL18A, BRD2, TIGAR, RARG, CBX2, CFAP58, RPL13, EIF2B1, IMP3, GRM1, EEF1AKMT2, MFSD2A, ELAPOR2, UHRF1, ZSCAN31, NDFIP1, TEK, TNPO3, CAPN1, SLC47A2, IGFBP2, KEL, SLC39A14, DRG1, PBLD, MYO1D, HIF1AN, RSL24D1, EIF6, CRYZ, MGA, OSTC, UBP1, NHS, COMMD9, ATP6V0E1, RNF212B, CCN6, WDR18, ZBTB17, RIN2, RABIF, SCPEP1, ZNF621, MCRS1, FKBP2, LAMTOR1, RPL38, MACIR, PAM16, EBF4, MRTO4, MRPL23, PSMC3IP, ZNF462, GNG12, SIRT4, ACSS1, PTRH2, LLGL1, CDC7, RPS9, RAB18, DCPS, HSPA8, C1QBP, LRRC8C, PNRC2, TAF4B, CCNO, IQGAP1, PITX1, ATP6V0D2, BRDT, MARK2, SLC34A2, POLR3E, EEF2K, RAB43, CSNK1E, WDR36, COBL, CGGBP1, BRF1, DENR, CDH22, PARL, WDR74, ALDOA, RPGRIP1, SHC1, HLF, BYSL, PER1, POLD3, PRDM14, RPL13A, ZNF668, KDM1B, MRTFA, LHX4, KAT2B, NOP58, NLRP1, RPS5, MRPS17, LRRC4C, BOC, HSD11B1L, MRPS11, ARL1, ARHGAP1, SPC24, CCNJ, CD40, METAP2, ADAM12, CTPS1, NEK2, RHEBL1, RPL19, MAP1LC3B, CASP1, OXA1L, EIF4EBP1, CD24, SNX2, ZFHX3, ZFAND2B, FAM89B, RAB11FIP1, BPGM, ADAMTS18, SEMA4C, SLC2A5, MTREX, VSIG10L, BID, MRS2, BTG1, TGS1, EEF1B2, MARK4, PIGK, FIGLA, SNU13, NAPB, TOMM22, CTSV, NLRP9, DTX1, TBL1XR1, RPL21, TFRC, HDAC9, LMO2, CECR2, ESAM, POFUT3, IL1RAPL1, JAZF1, FSHR, TRPV5, VPS33B, NFATC4, HINFP, SIAH1, DCP2, SNAI1, NDUFC1, NFYA, ADNP, MTMR7, UNC5D, LRP2, VPS51, UBXN1, CUL2, KCNH1, SLIT3, RB1CC1, MAB21L2, APOB, SBNO1, KDM6A, ZGPAT, MDH1, ZNF114, SMURF1, NDUFS5, TIMM22, RHBDD1, PPARGC1B, NUDT5, DAGLA, URM1, RER1, UMPS, STARD3, TENT2, DYNLL1, SRP68, PES1, COMMD1, ALG1, PRMT7, S100A2, ZNF593, TMEM63B, RBM38, EXOSC7, SLC17A1, HK2, ARL2, BCCIP, GIPC1, RPL10, PJA2, TRMU, TRIML2, ZNF557, DERL1, MRPS34, EIF3CL, EGFL8, BCAM, ROGDI, LIN9, DXO, IBSP, ST6GALNAC2, ACSL3, MYC, CDCA8, FRAT2, ACCSL, GJB3, NDUFB9, EPB41L4B, RAB1B, PPP1R8, HBEGF, LPCAT3, NDUFA9, PHB2, ZSCAN25, ERN1, AK6, NEIL2, SDC4, PTPRE, AGPAT4, XKR8, RPL6, NEDD8, GREM1, NOLC1, USH1C, AURKA, RPL39, PSMC6, PTGER4, TMEM223, TCP11, REV1, RAB5A, EMC6, NOP56, DSCAM, RBPJ, SLC25A11, CIAO2A, EWSR1, AQP7, AFF4, EIF5, COCH, KLK12, MACO1, ESRP2, STX17, THAP11, ARPP19, ZP2, H2AZ1, HAX1, OVOL2, ANXA2, DDOST, OSBPL1A, ENPP6, PKMYT1, WDR55, TSC22D1, BUB3, SPARC, FMNL2, BAG5, COX4I1, GPR19, TBPL2, RPL7L1, SEMA3D, RPS29, NDUFA12, PEX13, BMP15, LSM3, ZNF322, IMP4, MYH13, CDIPT, NEU1, DDHD2, PFAS, ATP5MC2, ITGB1BP1, GPD1L, HDAC5, FBXL13, MLN, LGALS3BP, TRAPPC4, THAP3, SLC2A3, WFS1, NDUFS7, SLC7A8, TSC22D2, BAD, UBE2V2, HEMK2, PTCD2, SLC35B2, PSMB7, OIP5, SLC7A6OS, CPSF7, DCTN2, OVCH1, ARID5A, SH2B2, AIP, MYCBPAP, SNAI3, AUH, SIRT1, COX7A2, NTMT1, STK4, DMRT2, TMEM11, DMTN, CDC16, PPFIA1, ATP5F1E, NUDC, MTNR1A, RPL29, NUP85, GIT1, SLC12A1, PPP1CC, JAM2, LCORL, PRELID3A, POLR2F, TDRD7, PRPS1, PIP, YWHAH, PARP6, RBM8A, DYNC1I1, HIKESHI, WNK4, ENO1, SRSF9, PTBP3, PMPCA, NOL6, DLG2, FAM13B, GABARAPL2, MRPL9, MOS, SLC44A4, KLHL25, WDR46, HYAL1, ZNF598, SH3RF1, EEF1AKMT1, CNNM2, ONECUT2, LMO3, ZBED4, FBXL5, TSPAN5, APBB3, ATP1B2, CHRNA1, SPOPL, ZP3, CDX1, ATP5F1C, ID3, UBE2G2, ARMC2, CFTR, PRSS22, TREH, GAPVD1, SLC30A2, RNF169, WDR77, TCF3, ZNF805, CWC25, HIGD1A, NOCT, KIF3B, SNRPD3, PHPT1, FBXW11, KRTCAP2, MRPS26, SAP30BP, KLF5, UBA52, MICAL3, EEF1G, HNRNPK, RPAP1, NOL9, DNAJB6, TTC28, TGIF1, KLF3, SETDB1, GLDC, USP28, GMEB2, NHLRC3, RPL10A, MYOZ1, PLA2G4D, RHBDF1, TFIP11, MAX, SMURF2, SLC4A4, NECAP1, SLC39A3, RDH10, MRPL1, EPB41L2, GK, ATXN2L, AGMAT, EIF3F, COPS5, TUBB, SLC39A4, PDE3A, CMTM5, PPP2CB, LMO4, MYOD1, WEE2, FYN, PRKCSH, ILF2, USP46, RBM19, ILRUN, SURF1, TMEM70, WAC, CCNI2, PTP4A1, COA4, SF3B5, SNX1, NAT10, FBXO10, TTYH2, MRPS15, CXCR4, RPL15, ALKBH1, TMEM37, GIGYF2, TMEM131L, ARRDC2, PRAME, GTPBP3, HHAT, GFM1, PTPRG, CCT8, AMFR, KCNJ9, EIF2S1, MACROD2, ATF1, PSMC5, TAFA1, PDHB, FOXK1, CDK5RAP3, PCBP2, APOE, ABCA4, GPR39, CHCHD2, TUB, NR5A2, AP1G1, CEP192, BCO2, UCK2, GFPT1, CDH3, ZNF629, CYTH3, NMT1, METTL2A, RASSF2, MXI1, SSBP1, ASPSCR1, ACO2, ARHGAP8, SYCE3, CPNE3, YBX2, FBXO8, ATP5F1A, E2F1, CHID1, B9D2, IFT38, TCAF2, STX6, ZFYVE27, DUSP1, PAF1, DROSHA, RPS3, KIT, THSD7A, PRG4, POP1, PPP1R7, FANK1, KLHL24, ZNF398, SKIC8, DBI, ARRB1, MLF1, UBE2L3, LARP1, COL17A1, PRPF18, RPS6KB2, CEBPD, RPL37A, B9D1, TRMT1, MAT2B, DOC2B, RCL1, MBTD1, PHOSPHO1, MBTPS1, GABPA, HSD17B10, FIS1, RIPK1, POLRMT, DUSP10, KDM5B, YARS1, STARD3NL, APBB2, DBX1, SNF8, ATG14, PCM1, TRPM6, EIF4ENIF1, TIMM50, ZWINT, ADAMTS12, DCAF13, CCL25, KLHL18, SRGAP1, AMIGO1, WDR83OS, FAU, RAB17, IL1R2, RIMS2, CCDC51, TBC1D13, DDX56, SIGMAR1, GALNT1, RRP9, DNAJC15, TMA16, HLCS, DIRAS2, MYO10, TMEM117, RFC3, RNASEH2C, MDN1, B3GNT6, CDIN1, AGBL2, RNMT, TMUB2, PC, GK5, FGF22, EMG1, CREB3L3, PSMA7, BOK, ANXA8L1, CDYL2, CHST12, SCO2, SNRPD2, COA3, ROBO1, ALKBH4, ACSL6, EPB41, CATSPERZ, MTMR14, NDUFB5, CNIH4, SUCLG2, HNRNPA2B1, ZNF570, KLHL40, IDH3B, SMG9, ATP5MC1, MRPL22, GRK3, PPIA, IL1RAPL2, PIP5K1A, VPS28, THOC6, PSMA6, PNPT1, PRDX5, RAD51AP1, ENDOG, ZDHHC4, SON, GPCPD1, ATP5MG, SNRPB, HARS1, RHOC, POLD1, DCAF1, PRNP, TBX4, BCS1L, ZNF207, NOL11, CAPZA2, PAK1IP1, JAGN1, PIM1, KCNJ3, SPAG17, MOB3B, DRAM2, SLIRP, PTPRD, MICAL2, MLLT10, MEIS2, STK38, UQCRC2, ATXN1, NIFK, CD177, ZBTB37, POLR3G, RNF11, NUP42, DGKB, GALNT14, MARVELD1, SNX5, ABI1, GTF2I, POLR1F, SEPTIN3, BRD8, PA2G4, RPL34, RPL32, CDH1, RAB3IP, PSMB4, ZFYVE1, AIMP1, IL18, TDRD5, MIS12, SOX4, NAV3, GNG5, WDR48, NCBP2, EI24, NOC2L, ZBTB35, CMIP, TAF3, KCNK13, MYZAP, NFU1, SACK1D, SNAPC5, LAMTOR2, BOD1, CPSF3, NF2, SEPHS1, CLIP1, SNRNP200, PFDN2, WRAP53, NR2F2, CARM1, ERRFI1, MRPS18A, MLST8, ZNF394, TOX4, ATP6V0B, RAPGEF4, KMT5B, CD27, ZP4, FCF1, GSDME, RIF1, SACK1F, RPS23, PTEN, NINJ1, SNRPC, ZNF436, NFATC2, KAT14, HSPD1, COX17, ARHGAP25, UNC80, GAB3, SLC39A7, LEO1, CHCHD10, SMTNL2, NDUFS2, CLNS1A, UQCRFS1, SMCHD1, PRKAG1, RPL23A, TBX15, PROKR1, ANGPT1, FOXO3, MAPRE2, METTL17, SYTL2, MPP2, EXOSC6, PPP1R12B, PHKA2, MPP7, SLC30A6, COA6, PDPK1, SLC12A9, DCLK2, CHCHD4, CEP68, CLPP, MRPL24, COPE, DNAJC9, RRAS, NOP53, CNTNAP2, SLC25A46, RNF168, PLAG1, ATP6V1E1, MEA1, ZNF608, ZNF740, PTPRO, GNMT, SRSF2, RPS7, NME6, ZHX3, PARP1, ZHX2, GTF2H5, SLC38A8, ATR, UTP3, PATL2, AARS2, PLAGL1, PI4K2A, PURB, RPL26, CEP55, OSMR, MRPL55, NLRP8, HNRNPA3, IL18RAP, SPSB3, GPR158, NHP2, GABARAPL1, ZNF8, PSMC2, CDHR1, COG1, MAPK8IP3, PHLPP1, FOXRED1, ERC1, UTP11, PFKFB4, TESC, CCT6A, SLC7A3, RPLP2, CROT, CCL1, ACTR5, TFDP2, AKAP10, ZC3H12A, KCNK5, STK11IP, MYO1G, SDHAF2, MACC1, UBXN2A, HMGB2, UCP3, MTR, PRKACB, RPS19, TRIB1, RP9, POLR3H, PCP4, POLR2G, SF3B4, CDC50A, TRPV1, AGK, PSMC3, BMAL1, MRPS23, IPO5, LARS1, NFIB, TAOK2, TAF15, RUNX1T1, RPL35, UCK1, RPL8, SLC1A5, KAT5, P2RX1, CMTM6, NFS1, DNAJB1, ING1, OSBP, NASP, KLHDC3, HDAC11, MAP2K1, GOLGA7B, SLC47A1, GALNT10, CLIC1, UTP6, ASH2L, PFDN5, MPZL2, NLRP5, SH3BP4, FNBP1, CAPN14, MAP3K8, TAX1BP3, COG5, RND1, NDUFS8, PPP1R3D, NCAPD2, BRMS1, MSH2, PDLIM5, SDHA, MRPS30, PAX8, ELL2, RPL22L1, ARPC5, NDUFB8, SF3A2, PTGES, DRC7, SYNGR1, ESRRG, GATAD2A, CCNL1, CPEB1, BAK1, AKAP13, CHD1L, SPPL3, SMG5, IL2RB, NUCLEOLIN, PAIP1, PREPL, UTP15, PIM3, LIG1, UQCRC1, PIN1, FADD, AMZ2, ZBTB43, NDUFB2, NR0B1, B3GNT8, CCT5, ULK1, CAPRIN1, MRPL35, IRF8, AATF, CDC14A, RPN1, DDX52, SRM, NR1D2, ACTA1, ATP5F1B, TK1, PDHA1, OTX1, CCT7, RPS3A, EDNRA, ZFP57, TENT5C, MARCKSL1, SLC44A2, CCT4, DHX58, GUCY2C, POU5F1, VIPR1, NDUFA5, PSMA2, PSMA1, PRPF39, REXO4, GDF9, ATG4B, TMBIM6, EIF3K, ZNF618, RPS4X, ESRP1, AHCTF1, NSUN5, WDR76, STAC3, HEY2, PCDH10, SART1, ALX1, DNAH17, RPP30, GPI, TBX3, SDAD1, IDH3A, SLC25A12, CKAP2, ATAD3A, SVIL, SLC25A26, ANAPC15, RPL22, MRPL15, PPP2R5C, NOP16, FAF2, DYNC2I2, SUPT6H, KLF9, ELOVL6, ATP6V1G1, NIPA2, GABRA3, ATF3, ABL1, GRM5, PSMD2, OSBPL10, UQCRB, RLIG1, IER2, FLT3, ANK2, CCDC124, SLC7A2, CFL1, NAA15, CARMIL2, NXF1, TCP1, MOG, GLTPD2, AP4M1, RBM42, COX6A1, PPM1G, BRD3, NDUFA7, DHX9, MRPL58, PGM5, SNCA, EIF3M, AGPAT2, RPS14, PI4KB, GPATCH3, PHF5A, DIRAS1, ATP6V1A, COX5B, PRKCZ, GADD45GIP1, NDUFA6, PPP4C, IL2RG, SARS2, CACNB1, ELOC, SETD5, MMP28, TPI1, DDX1, AKAP8L, UGP2, EEF2, ZC3H10, B4GALT5, SLC46A2, LASP1, TGFBI, OR51E1, KIF22, SHROOM4, CWF19L1, FAR1, SORD, NDUFA1, DEGS2, WDR12, COX14, CKB, RBM47, CLK1, MRPL30, DALRD3, CABLES1, RASGEF1B, ARF1, IBA57, RPL30, SENP2, TUFM, SMU1, DKK2, PTMA, SAXO1, VMA12, DLG5, PNRC1, TRIM44, SPTSSA, PDP2, DRG2, GNL3L, SDHB, ATF7, METTL3, CIAO3, TMEM106A, SGK1, ZNF408, CHTF18, ATG101, BACH2, CTSH, TTC7A, EXOSC8, RBFA, IFITM3, SRCIN1, POLR2B, COL14A1, BABAM1, IER3IP1, LMBR1L, BRINP2, TERF1, TMCO1, ZFP42, PLA2G15, DPYSL2, CDKL1, ARHGAP44, FOXD3, NDUFS3, ADGRG6, PITPNM1, IGF2BP1, TPM3, SLC16A13, MYH9, MTHFD1L, AARSD1, DTHD1, DDX47, COPZ1, SOCS7, E2F6, OSGEP, ADAMTSL1, CHEK1, CAD, GAB2, MLLT11, SLC27A4, ATP6V1D, SLC31A1, AURKAIP1, MRPS12, SLC9A6, SNRPG, ANKRD11, TMEM126A, GPC3, PUF60, MYH7, ATP5ME, EIF5A, COLEC12, CDC6, PAIP2, DCLRE1A, CDK12, SH3BP5L, CDK2AP2, SMG7, ZNF296, NAXE, CCNB3, NDUFB3, USPL1, YJEFN3, PRIMPOL, SLC22A11, GJB5, RGMB, CENPX, SNRNP25, AURKB, CCNP, RPS27A, BMPR1B, ACER3, PREB, BUD23, TPT1, TUBG1, PTPRK, PDCD2L, KLF17, NRXN3, OTUB1, CHAF1A, TMSB10, TENT4A, RGS16, LANCL2, SELENOK, GART, FBXW7, SPTAN1, APBA1, AUP1, KIFC1, RPS8, SLC26A4, NDRG1, CBX7, NISCH, WWTR1, AGO2, CBLB, KIAA0753, HEY1, SVEP1, THG1L, EIF4E1B, LRRC4, MAPKAPK5, SEMA6C, SLC24A1, PCGF6, SLC1A2, MTF1, MARCKS, PID1, FARS2, BRF2, KLF13, DIAPH3, PSMD6, GUCA1A, ELAC2, RPS13, GADD45A, CCM2, NSMCE2, HSPE1, TUBA1B, NAA40, TRMT61A, CSNK1A1, NUP50, CD200, DCTN3, GINS1, SMPDL3B, U2SURP, DPPA3, NME7, PPDPF, PLEKHG3, GPR108, ARHGEF19, HIVEP2, FLNB, SEMA3A, NDFIP2, CA2, KDM5C, DIABLO, CNOT4, RPS16, XRN2, SF3B3, TMEM238L, NETO1, CHPT1, IFT20, TRIO, BMP4, STAM2, TBL3, ZNHIT1, CTNNA1, GSTK1, COX7B, CNBD2, RPL7, BOP1, MOV10, UTP4, ITPKA, SOAT1, NANS, ATP5PB, VPS4B, ACADSB, KCNT1, CTTNBP2, LARP4, TPCN2, TRIM63, PAX3, LRRC8B, MICALL2, CBLL1, HECTD4, ABI3BP, CCNT1, MYBL2, STUB1, HM13, MALSU1, AAAS, DSG2, RPL27, HAUS2, TALDO1, SGMS2, MRPS18B, MBD2, ASCC2, RPLP1, POLR2K, EIF2S2, AGPAT5, FASTK, HYAL2, RPS12, PXN, EXT1, PRKX, EP300, RPL5, EIF2B2, MRPS2, SUPT4H1, PPIL3, AQP3, CHEK2, RCSD1, RPL17, MAGI3, RPL9, SNX7, RING1, MORF4L1, STK17A, TFAP2C, ALG3, ARHGEF28, HEXIM1, RPL12, TRIM77, RHEB, DDX42, NECAP2, YTHDF2, ATP13A1, PPFIBP1, RAB20, MRPL19, MT-ND2, MOK, DAXX, DGKI, NDUFS6, PSMD14, SRD5A1, KLF10, ERMP1, B2M, RAPGEF1, SDHC, VAMP8, RPL14, MAP3K12, BNC2, FOXO1, RPS15A, PDE12, MYO9B, GALNT13, SPTLC3, EGLN2, EZR, SRSF6, WDR4, NLE1, LIPE, EXOSC2, ABCA13, UBE2K, SEM1, SLC37A1, NDUFA10, TEX11, RPS4Y1, RENBP, KARS1, UBE2I, TET1, MYH6, UBE2W, DNAJC19, ICOSLG, POLR2E, TRMT2A, GPR171, RPS18, RXRB, PDE5A, ZBTB16, SDHD, RANBP3, MSH6, ABCG5, NAE1, GATA6, DDX21, SUCLA2, TOMM20, SAFB, WNT11, CXCL9, FOLR3, ATM, GBA1, TRA2A, MSX1, ABCB8, ATP6V1F, GCNT2, GPBAR1, SARNP, CRYL1, PSMB1, TEAD4, GRM7, RCC2, UQCR11, RTP1, GNA11, SKP1, RANBP9, RTKN2, FDXR, TRAK2, SSH2, BZW1, GLIPR2, HAS2, SAFB2, FUS, UTP25, GFI1, FXYD4, RANGAP1, SNX6, ALDH1A2, NUP205, DHX16, RNPS1, AFG2B, QRICH1, U2AF1, DTD1, AIRIM, NFX1, HIRA, RPL23, PELI2, RBMX, PCSK1, BECN2, GJD2, SLC5A6, EIF2B3, WASHC3, SLC25A17, SND1, TGFBR2, SF3B6, TBPL1, URB2, RPS24, NPM2, PTGIS, GPX4, DUOXA2, LGR5, GALK1, DDX27, MRPL11, CFAP298, SPTBN1, ATP5PO, ERLIN2, RNF187, BICC1, CSNK1G1, PCDH17, NELL1, NR3C2, DDX39B, RNF25, HSPA9, PATL1, UNC13B, IL36RN, SELENOS, TRIM11, APOA1, ACAT1, DPEP1, ESRRB, USP10, HNRNPA1, ANAPC5, LSM5, CD3E, MAST1, FGFR4, TRMT10C, USP13, KCNN3, ZIM3, SLC39A12, ESPL1, STAT3, TOGARAM2, PGM2, COX5A, TMEM14C, UBXN10, COG4, SAP18, NUP88, NUDT2, AZIN2, SYTL5, ALG11, UQCC3, NME1, FRMD8, PRELID1, MRPS18C, PPA2, CHAC1, CDAN1, GJA4, DIS3L, ATP1B3, BRIX1, RPLP0, FPGS, ATP23, NCOA5, ARHGEF3, EIF3I, SPNS1, NUTF2, BCAP31, RPA2, SUGP1, TFAP2B, NOL7, PIWIL3, MRPL12, RWDD1, GLMP, HNRNPU, VPS52, VMP1, ITGA4, TMEM9, PGAM1, KPNA7, PLPPR1, NSUN4, KLC1, FOXN1, JMY, RHNO1, SYNJ2, CD320, RNF122, DLG3, CSE1L, NANOG, PSMB3, ERCC2, RGS9, HNRNPL, TET3, PDLIM4, TAFA4, DMRT3, DRAM1, RCAN3, MARCHF9, PROX1, NACA, BTBD1, ARHGAP12, USP36, KIF20A, PTPA, NDUFA11, ST6GALNAC1, TPM4, SPATA13, NDUFV3, DAD1, PPM1K, CADPS2, LSM6, GDPD2, CNOT6L, PLAA, RNF111, CDK5R2, KIF13B, RPS17, ANP32B, CAMSAP1, RND3, SLC12A5, WDR73, ALG2, CBX4, CLUH, RHOA, RIPPLY2, MAPK13, RERE, RPL37, THSD7B, DHX33, NLRP14, F11R, RNF144B, GALT, BRAF, ATP5PD, PITPNB, KANSL2, STAR, WDR6, RFX5, ATF2, CIAO2B, PYCR2, POU3F1, JOSD1, GPATCH4, EIF4A3, ATAD1, TMEM259, DNMT3B, ZNF407, ITGB3, PLXND1, MRPL17, GOLT1B, CCNA2, ZAR1, PWWP2A, MAP3K13, MGAT4A, TRMT5, FKBP6, SEC24C, SLC6A20, DCC, UNCX, NDUFB10, RCC1L, ARNT2, EXOSC1, RSPO1, TLX2, RBIS, RPL11, TRIM64, CDIP1, CTHRC1, MEGF9, PMM1, ECD, SF3B1, HIPK3, DCPH1, TINAGL1, GLRA1, TNKS2, RPL36A, COX8A, RPL7A, USP2, POLR3K, SLC7A4, PCDH8, UBL7, TMTC2, NDUFB11, TRMT13, PLS1, RPP25, SCP2, TSLIG3A, CDK5RAP1, CDKN2D, HMGB1, RPS19BP1, RPL35A, TAF1D, MTA3, NUF2, ATP5MF, TRA2B, ARL3, GPRC5C, TINF2, NOC4L, THBS4, CDC25C, SLC1A1, ZNF205, ZNF74, BIN3, PPIL1, NPHS2, DDX17, RBM4, JCAD, CHRNA3, QARS1, UNC13C, SF3A1, PTPRN2, CCDC62, MED9, SAXO6, RNF208, RRP1B, DHX38, RNGTT, ARFGAP3, NOD1, CCNL2, GJC1, KLF4, RPS11, PTPN1, CAPN5, ATG9B, INO80B, PDGFRA, KYAT1, WNT2B, CRBN, MEP1B, MAB21L1, LCP2, NUPR1, SNRK, FERMT1, RAB5IF, DHX15, PLXNB2, TAT, WDR45B, TOB2, ODR4, NDRG4, RBM39, SPIRE1, UNC45A, FARSB, STAU2, PAGR1, GRN, RNF181, POP5, PDCL3, DAP3, SIRT6, ZNRF1, TRIM28, INPP1, CDK9, MRPL2, CXADR, CCNQ, MVB12A, SLC9A9, CDK5R1, LGALS8, PFDN6, CPT1A, HYCC2, PELP1, MAP2K2, PHACTR3, ACSL1, SLC8A1, LMOD3, CHL1, LNX2, PURG, ERAL1, BARHL2, NID2, RNF19B, CDK20, AKIRIN1, MRPL34, ZAR1L, POLR3D, ASXL1, TRAPPC1, NANP, CLTB, CGRRF1, SLC25A25, SUCLG1, CALM3, APBA3, PUS7, PAMR1, MPIG6B, UBE2D3, TMEM64, PAXBP1, GNA13, TRAK1, CBX3, ZSCAN4, NFKBIB, SPIN1, DSTN, SCN5A, SNX18, ALG5, CIART, USH2A, AAMP, HNRNPH1, SOSTDC1, CENPS, GBX1, MRPL49, SNX15, LHFPL3, CIAO1, GNL1, EIF3D, RUVBL1, AGRN, DPP8, RPS20, RAD54L2, SRSF5, EIF3A, FREM1, PAQR7, ZBTB10, RPL27A, CTU2, WDR43, UHRF2, MYLIP, RPS26, PSMC4, BEX2, BAMBI, ATP5F1D, TENM3, INTS9, PADI6, EPB41L1, GEMIN4, RPP21, NUP153, USF1, FASTKD2, POLR2M, ERI1, GNL3, FARSA, RPL31, HSPA4L, CACNB4, DUS3L, WWOX, CEP164, PPP1R9B, PAFAH1B3, ABCC5, MEDAG, GTF3C5, ENDOU, KDM1A, DUSP26, TBC1D10B, P2RY14, IPMK, SET, OXSR1, LRRN4, JMJD6, RORA, PAPOLG, CLTA, YIF1A, ZNF148, COPS8, ROS1, MTX1, B3GNT9, RELL1, IL6R, POLR1C, TRAPPC5, ZC3H7A, RPL3, CLEC4G, SPAG5, BTG4, SKAP1, PRC1, MRPL16, CCNF, RHOT2, PIP4K2C, FGF16, TMEM258, TMEM161B, DDX39A, RAC1, ADAR, S100A11, ASL, LARS2, PIH1D1, RPS15, IQGAP2, GM2A, MEF2C, TUT7, HYLS1, RPRD1A, SYT11, FBXO33, IDH1, KCNH5, FBXO43, CTU1, RPL18, ADRM1, PHC3, G3BP1, IL21, RFX6, NONO, RPL4, CPNE8, CTNNA2

Column: 12864_2024_10685_MOESM13_ESM.xlsx-Sheet1-Unnamed_1
Genes (1116): TAP2, NDUFC2, CIB1, CHMP5, CLN8, RCHY1, NGRN, CPS1, KMT2A, HINT2, ATG4B, WDR83, MYT1, SELENOK, PFDN5, UBE2T, TIGAR, HEXIM2, RPS15A, PSMA2, ORC6, RHOA, GTPBP4, DPM1, FTH1, RPL13, MAX, PMPCA, PGAM5, NR2E3, TRPV3, CPA1, HNRNPH1, BRD9, B9D1, SELENOS, UBAC1, SLIRP, CD44, SCO2, IFI30, RPL31, IFT43, RPF1, NUP85, COMMD1, RPL30, PFDN6, RPL26L1, ELF4, PSMB11, EIF3CL, POLR2F, EDNRA, G3BP1, CLN3, ACTB, ELOC, NFYB, MED19, TYMS, RPS6KB2, S100A14, PSMD8, RPL7, FCF1, DSCAM, UBXN1, CABLES2, EBP, MRPL43, BAG5, ATAD3A, BORCS5, SLC9A3, RPS2, LSM2, EXOSC4, TRAPPC2L, SAFB2, ARPC4, NDUFAB1, IGHMBP2, POMP, XPO1, FRG1, POLR2I, EBNA1BP2, RNF8, SAP30, HOXC9, CUTA, TXNIP, UQCRB, DDX5, COQ7, RPS20, MTX1, H2AX, EEF2, NDUFV1, GLRX3, EMC4, RPL7A, TMA16, DNAJA1, UQCC6, EIF4A1, EXOSC8, PGP, PET100, TMEM126A, TPRA1, RPL10A, MTRFR, TSR2, GLRX5, YBX1, GJD2, SNX11, HIKESHI, DSC2, CDC34, ATOX1, POLR2E, PIN1, PTGES3, VTI1B, MRPL15, ARPC1A, ACSS1, ENDOG, DCAF13, RAB6A, MRPS18B, HDHD2, GFM1, MSN, RPS24, PCID2, RAP1A, ARF5, NUDCD2, TMED9, PIH1D1, PSMB1, MGAT5, HYLS1, NDUFA11, ZDHHC4, ANP32A, PSMB2, NDUFA5, RAB21, MRPL30, UBE2L3, UTP3, REXO2, LMAN2, ATP6V0B, SRP19, TXNL4A, RPS18, KIF5B, SLC25A20, HTATIP2, AP2S1, RNH1, SSBP1, PRAME, TRAPPC4, NME3, EIF3B, NENF, FBXL17, CCM2, PAF1, MYOD1, USP21, TWF2, ARL2, RPL13A, CCNB2, CAPN10, ITPA, LEMD2, NOP53, TMEM223, ZNF622, MECP2, HNRNPA3, SSH3, RPL19, C1QBP, PWP1, SMC1A, ATP5PO, DERL2, RPL32, WDR74, TIMM9, COA8, METTL6, GTF2H5, TALDO1, RPLP0, NR1H4, SPINDOC, SRP54, ZSWIM7, TRMO, ANAPC16, NKAP, ATP5MG, TXNDC9, ADAT2, NDUFAF5, FXYD4, EP300, DGKG, MCMBP, NDUFA8, CHID1, RPSA, PHPT1, PAGR1, POLR2H, STBD1, GNG5, CCT7, RPL14, ASMTL, FOLR3, EIF3D, FABP5, UQCC2, RPUSD3, RPL38, ALKBH7, CCDC8, OASL, SLC17A6, ADH5, NDUFAF3, CHCHD4, SRSF5, MEA1, CCNL1, FAAP24, PPP1CA, MT-ND3, MVB12A, MARCHF9, PSMD14, NBDY, CDC37, NSMCE1, XAB2, PSMA7, MRPS26, LYRM4, UBE2Q1, CCDC61, IMP3, VPS13A, CCDC124, GNAS, YIPF5, COX8A, PPP1R7, RUVBL1, RPL8, DNAJA2, RUFY3, NSMCE2, TRMT2A, SMG7, RPS23, CERS2, THOC6, PTPMT1, MAGOH, NDUFB7, CDC123, MTG1, PRUNE2, ATP5F1C, THOC3, NIFK, AIMP1, ALAD, TIMM13, TIMM17B, ALG5, AUP1, SMARCB1, TMEM18, RPAIN, CDC20, SCRN2, QTRT1, TIMM8B, PDCD5, DNMT1, MRPS21, ZNF268, COPS8, GPRC5C, SDHAF2, HYAL2, LSM6, MGAT3, WDR36, TMEM165, COX4I1, MRPL16, TPGS1, RNASEH2C, COX19, RPS3, NDUFA7, TUBA4A, BCS1L, MOB3B, CLDN3, HYPK, NUDT5, RPL15, FDXR, EIF3M, CD24, CTNNBL1, SNRPD2, RPL35A, PSMG4, SNRPE, DLG3, COX14, CCT5, HNRNPU, AKIP1, MTDH, SDF2, JAGN1, AK1, PPP2CB, NDUFB5, PCNA, AICDA, UTP18, NDUFA3, FTL, NDUFB10, PTRH2, HPF1, IFIT3, PSMC2, MRPL12, VBP1, ZFC3H1, RPS17, NDFIP1, MRC1, RRS1, TP53RK, AGBL5, EIF4E2, ISCU, MGST3, RPL21, GON4L, RPP21, NDUFAF8, CWC15, AMOT, GJB5, PSMA1, CBX3, TMEM219, RPS28, MRPS12, UQCR11, GAR1, SMC2, NDUFB4, NTMT1, WNT8A, PWWP2A, BIN3, RPL36A, MRPL52, B9D2, VSIG10L, NDUFB3, LSR, IMP4, NSDHL, TAF10, TNRC6A, RCC1L, KCNJ15, BCAS2, CHMP3, ADAD2, MRPS17, PRDX1, SRSF9, POGLUT2, MRPS2, NDUFA12, SAP18, RNF7, AKAP13, ANAPC13, H2AZ1, KATNA1, EMC6, ASCC1, IFITM3, TRAPPC1, NKPD1, NR1H2, PFDN2, MPV17, GTF2H2, ATP6V1D, NELFCD, CCNC, ZC3H8, USF1, ARPC5, TRMT11, OLFM4, POLR3K, PCMT1, CALR, GALK1, STOML2, DNLZ, YJEFN3, DDRGK1, PSMB7, MED21, NDUFB9, SURF6, SNRPD1, MPV17L2, KRTCAP2, CHMP2A, ROMO1, CINP, ELAVL1, MRPS15, PPIH, RPA3, PPAN, SNRPD3, PSMC4, RPLP1, ASH1L, ACP1, SF3B6, UBB, RPL23, GDF9, TTF1, CHCHD10, UBE2D2, POU3F2, ADIPOR2, CIAO2B, EIF3E, CFAP20, GPR50, GPI, SSU72, UQCRFS1, NOP10, COA3, LAMTOR1, IKBKG, MRPL35, MRPL33, RANBP1, PNOC, PRPF38A, SUMO2, PSMA6, KDELR1, API5, AK6, SF3B5, DNAJC19, METTL5, HNRNPH3, PFDN1, RNF121, CHCHD2, TNIP2, COX7A2, NDUFA1, ISCA1, TAF15, SNX7, EPCAM, PWWP3A, GLTPD2, SLCO2A1, PAFAH1B3, SMN2, RNF166, NDUFS8, ATP5ME, LAS1L, SNAPIN, TMEM258, DGCR2, SAFB, ACACB, NOP14, CCT3, PRCC, B4GALT7, LMO1, RB1CC1, EXOSC3, SAP30BP, RPL5, RRAS2, RPL11, SDHC, NDUFB11, MRPL27, RPL27A, STX4, NDUFA6, TOR1A, RIOK2, MRPS35, PHF6, CDC42EP4, RALGPS1, SIVA1, OARD1, FGF4, U2AF1L4, MAP3K1, EZH2, PRPF6, NUP35, UBE2V2, GNL3L, POLE4, SNF8, COPRS, PARK7, SLC25A33, ATP5MC1, SRP14, NDUFS7, RPL23A, PPIA, RPL39, GEMIN2, INSIG2, CAMLG, UBA52, MRS2, TANGO2, ZNRF1, MED7, PAK1IP1, HMGN5, RBM34, MRPL1, RPS11, PPWD1, RER1, U2AF1, ATP23, RPL26, RPLP2, GTF2A2, NDUFC1, MRPL19, PRKAR1A, YAP1, PGF, ATP8A1, GABARAPL2, FKBP2, CRKL, SEC61B, SRP9, MRPL58, SNRPG, THAP7, LSM4, GMFB, HERPUD1, TMEM11, CEP70, ATP5PD, LAMTOR5, FAM162A, RPS7, POMC, COX5B, PLEKHM2, BANF1, TMBIM6, STK16, GPX4, RAB5IF, DCTN3, GEMIN8, PTTG1, EEF1B2, HSCB, FBXW5, TOMM20L, TMX2, NDUFS3, ITGB1BP1, LEO1, LSM1, CAPN2, BCAP31, BUD31, RTRAF, CDK4, MRPS23, HEMGN, SLC47A1, COQ3, STEEP1, SNRNP25, TUBD1, RPS14, HSD11B1L, ZC3H10, NGDN, RPS19BP1, SEC13, YTHDF2, RHOV, SYNGR1, CLIC1, NOM1, IBSP, EIF3J, CFAP410, VAMP8, EMD, PRDX6, GNG10, HDAC3, TM2D1, ADAM9, THOC2, SLX9, DYNLRB1, ZNF654, LSM5, PRPF31, RPS29, RHOC, IFT27, GNPDA2, PSMC5, AHSA1, ARPC1B, EIPR1, HTRA2, RNF181, NACA, ELAC2, TRIM64, FIS1, NFATC2IP, RPP30, SLC2A4, TMEM14C, HSPE1, HARS1, FBL, RPS15, PTPN2, NFKBIL1, DENR, CREB3, DUSP12, DNMT3A, LGALS3, TRAPPC5, ATP5PF, CHKB, TUFM, SPMAP2, PQBP1, VDAC2, PDK3, COX17, PIN4, RWDD1, DYNC1LI1, EIF2S1, SFXN4, ANAPC5, STRAP, PCYT2, SLC22A5, SPA17, ANAPC15, PIGK, POLQ, MRPS18C, ATP5F1E, PRDM8, DHX15, DIDO1, SDF2L1, PUS3, DDIT3, MED29, RPL37, SLC25A4, ELOB, TSR3, ATXN1L, CLTB, OCRL, RBM15, PKP3, ARL6IP5, RSL24D1, SSNA1, RPS16, ISCA2, NME6, UGP2, RAN, UFD1, NDUFV2, CDC42EP1, AIMP2, KDELR2, RPL7L1, POLR2D, SKIC8, MRPS18A, MKNK2, EXOSC2, ENY2, GMNN, H3-3B, TRIM31, RDH12, PSMB3, UBE2S, SLC13A4, PSMB4, DAD1, ARID4B, BAD, SPC24, DGUOK, FDX1, COX5A, ATP5IF1, UBE2N, TMSB4X, NUFIP1, ATP6V0E1, SPCS3, SH3BP1, NAP1L4, PXDN, SLC25A38, TMOD3, RPL34, NCAPH, EIF4EBP1, SNRPC, ZMPSTE24, NDUFS6, COPS5, PCNP, RPL18A, MRPL18, NDUFS4, MRPL22, MRPL9, VPS13D, NEDD8, PEX5, CTNNB1, UCHL3, CORO1C, RPS3A, MCRS1, CCDC51, PTMA, COPS9, MRPL23, PRR7, VPS13B, WDR55, RALY, TOPAZ1, EXOSC1, EXOSC7, RING1, GUCA1A, PRMT1, SYCP1, SF3A3, NDUFB8, GPR171, KRR1, NOL7, HTATSF1, YWHAE, ID1, MED10, PDCD10, SEM1, MRPL41, AURKB, RUVBL2, EIF6, MT-CO3, SNRPF, EIF2S2, COMMD9, NDUFS5, NDUFB6, TGS1, P2RY14, FBXL15, UPF3B, NTHL1, SMIM20, XPO5, RPL3, KRT18, MYCBP, DNAJC7, SEC61G, COX16, ATPSCKMT, RPL27, TRMU, LIN7C, ISY1, TMED4, UBE2G2, SNX2, EMC3, CHD2, TUBB4B, CACNB1, GADD45GIP1, CCDC28B, MRPS16, DBX2, CD9, AMZ2, FADS3, COA4, NFIL3, PPIL3, TNNI3, NUDC, MVD, CDC26, TMSB10, MSL3, JMJD6, TSLIG3A, TBX5, FXR1, CAPN12, CKS2, RPS12, TUBB2B, YIPF6, CMTM8, PAPOLA, SPCS1, WNT6, B3GNT5, COX7B, CACYBP, SLC39A7, PSMC3, SDE2, PLVAP, CENPN, BAX, FAT3, LSM7, HRAS, RHEB, PLPP2, DRAP1, CLPP, EIF3I, HMGB1, PRDX2, NPM1, FTSJ1, CDC45, BECN2, ARPC3, EEF1G, BHLHE22, SUB1, IFRD2, SET, TMED7, PPM1G, ERP44, ADAM19, RPL29, PHF5A, MRPL34, PSMA4, VMP1, DNAJB6, POLR2G, COA5, COPS3, MRPL47, RPL22, LCMT1, HNRNPA2B1, MPHOSPH10, HUS1, ATP5MF, WRAP73, TMEM59, BCAM, TBX6, NXT1, BUD23, KIF2A, CAPZA1, UQCC4, NDUFS2, SNRNP70, NDUFA10, OAZ2, SARNP, CENPX, EMC7, MRPS7, SLC9A6, RBM8A, GPR3, BMPR2, OTUD5, RBIS, ATP5PB, TSSK2, KDM3B, TK1, RPS26, DCPH1, ZNHIT6, UQCRH, XK, PSMG3, RPL18, UBE2A, RPS27A, MRPS5, ZNF593, XBP1, CCT8, UFM1, SUGT1, EFNA2, HIGD1A, WNT7A, MRPL32, COPE, PSMD4, MRTO4, TSLIG3B, EIF1AX, CLTA, COG4, LTO1, ZGPAT, LAMTOR2, BRMS1, SPTSSA, RPS8, OAZ1, EIF3F, MRPS14, NEK2, MRPL2, POLR1C, ARX, RPL37A, TOMM22, ATG101, DNAH2, RPS5, WFDC3, SNRPB, DNAJB11, SLC23A1, SSR3, LSM14A, PFDN4, SYAP1, METTL18, MRPL20, P2RY2, ECPAS, NRBF2, CPB2, MRPS28, GCGR, RPS19, MRPL24, CKB, CSTF2, MRPL13, COX6A1, GRB2, HMGB2, BLOC1S2, RPL35, COX7A2L, DDX19B, PCK2, PRDX5, CNIH4, GALT, ELAC1, TARBP2, CHCHD1, RFC3, NUTF2, PNO1, RRP1, VPS29, NDUFA9, PIGA, NCBP2, RPS13, MRPS34, ZMAT2, ARPC2, RPS9, NOP16, COA1, RFC4, PSMD10, SP3, GRPEL1, YIPF2, LSM3, UQCRQ, PNP, FRAS1, POLA1, ATP5MC3, C1QL4, NHP2, MRPL44, NME2, SNRPA1, WDR5, CYFIP1, CHRAC1, APIP, ESCO1, GPR27, UBE2E3, ATP6V1F, B3GAT3, NSMCE4A, MALSU1, SERTAD3, UBE2D3, TSFM, INO80C, LUC7L3, TRNT1, ILF2, RPL28, LTV1, KPTN, RBM17, PSMA5, RNF215, MRPS11, DCPS, GEMIN4, MRPL55, ZFAND6, SLC25A26, B2M, YBEY, ANTKMT, PTGES, MMP28, MRPL11, LAMTOR4, SDAD1, MPG
